Paper: PMC6305671
Source: Rummagene, which extracts columns of genes from supplementary tables. Genes are given as human symbols even where the study used another organism, and not in the table's order.

Column: MGG3-6-1134-s001.xlsx-Sheet1-Supplementary_Table_1_-_genes_that_are_known_or_suspected_to_be_involved_in_HSP_or_other_similar_disorders
Caption: AAAS gene should be included in panel screening for HSP. As detailed in Appendix **S1**  Click here for additional data file
Genes (665): CYP46A1 PDHB DCX TMEM237 CCT5 VPS13D ADSL ZIC1 ABCB7 FBXL4 AP4M1 AARS2 DARS1 MME VPS54 TSEN34 TTR FOXG1 NDUFA9 SPG21 SPG11 GAMT CSPP1 AFG3L2 COASY NDUFS3 COL4A2 PRNP TINF2 EEF2 DLD HSD17B1 ERBB4 PEX6 PRPH HYCC1 GBE1 CHAMP1 PEX14 POMGNT2 MFSD8 B4GALNT1 ITM2B LYST BORCS5 PMM2 RAB3GAP2 TMEM216 MMACHC CHCHD10 STX11 MTRFR PLEKHG4 MPZ CEP290 C19orf12 PMPCA NDUFS2 PHGDH CCNF ZNF592 LRPPRC ALS2 AP4E1 DYNLT4 KIF1A VWA3B ERCC4 POLR3A CLN6 ETHE1 CIZ1 FUCA1 GBA1 RELN GDAP2 SCO2 ERCC6 SNAP25 ATP2B3 SPG7 RNF216 EIF2B1 KCNJ10 ARHGEF28 GJB1 UQCRQ PEX5 NDUFAF5 EARS2 TAF15 VRK1 STXBP2 NDUFA2 HSPD1 ROGDI DPM1 USP15 DBT SUOX KATNIP CLPP FKTN NOTCH3 SACS KIDINS220 AUH NF2 ETFDH TCN2 MRE11 FLVCR1 COQ2 TOR1A TBC1D24 RRM2B PCNA SYNE1 ALDH5A1 TCF4 NDUFS1 AGA TSEN2 MECP2 KIF1C SAMD9L SPR KCND3 DNAJC3 FA2H HACE1 MLC1 GLB1 TMEM138 POLR1C BEAN1 BICDL1 TTC19 ARV1 SLC6A19 ADAR SLC39A4 MMADHC LMNB2 ARG1 TRPC3 NKX2-1 NAXE DNMT1 ASPA KCTD7 ANG GRN SURF1 CHMP2B GAD1 ATXN7 PLP1 TELO2 TTC21B NUP62 MKS1 ITPR1 TDP1 PEX26 ATXN3 EBF3 ATXN2 EOMES COX20 COA7 SLC9A1 ZFYVE26 CYP27A1 DMXL2 NDUFV1 CTBP1 TTBK2 RNASEH2A GRID2 OPA1 IFT140 IFRD1 BCAP31 AAAS NDUFAF4 TUBA4A GBA2 PDSS2 OCLN LRP4 SLC20A2 PFN1 SLC2A1 RNASET2 GCH1 VPS11 PRPS1 ERCC3 DGUOK SOX10 EGR2 NDUFA10 LAMA2 UBA5 ALDH18A1 WFS1 NDUFAF2 MAG ARL6IP1 KCNA2 ETFB TREM2 UCHL1 TACO1 CEP41 TBCK DLAT CPS1 IDS FGF12 HERC1 TGM6 SDHAF1 TUBA1A GOSR2 RNF170 NDUFA11 BRAT1 ALG6 SLC25A4 OPA3 AP5Z1 PDHA1 CAMTA1 PSAP MPLKIP L2HGDH ATXN1 TCTN1 HEPACAM GMPPB SLC6A1 DNAJC19 COQ8A MTHFR PAX6 DGAT2 ATP1A3 TRAPPC11 FTL PEX12 NPC2 TPP1 SCN8A CHP1 THG1L GFAP APOB PEX7 KIAA0586 OFD1 FMR1 SLC25A46 DOCK3 ATP13A2 SPAST MATR3 AP4B1 UBQLN2 DARS2 CA8 TUBB NDUFA1 TMEM67 PNKD PNPLA6 PRF1 RARS2 BTD PIGG OPHN1 AMPD2 PREX2 PTRH2 ATXN10 ATP7A MCOLN1 HEXB PEX1 SCARB2 LAMA1 SOD1 DCTN1 TECPR2 CTC1 TMEM240 CAPN1 TTPA CCDC88C GJC2 AARS1 SMN1 PEX13 CLN5 STXBP1 CPT1C ATP2B4 RFT1 GSS NDUFA12 KCNQ2 MAPT TRNT1 GABRB3 PIK3R5 SLC25A12 ISCA2 GTF2H5 TRPM7 NOL3 ENTPD1 NPHP1 TMEM70 TCTN2 CTDP1 SGCE MR1 ATL1 SCO1 SCP2 ADA2 PNP NDUFB3 SETX WDR48 BCS1L NDUFS6 CDKL5 EIF2B5 FXN MTPAP SNX14 XRCC4 POMT1 CACNA1G NDUFAF6 TDP2 EXOSC3 HEXA KANK1 VAPB DNM2 NALCN WDR81 FGF14 CSF1R APTX DYNC1H1 KIF7 REEP2 LMNB1 HSD17B4 KLC4 KIF5A CRPPA CEP104 SUMF1 PEX19 CAV1 CASK PNKP MECR ADD3 GCDH TREX1 CUL4B TRPV4 TH PEX16 ARSI ANO3 MVK CP WWOX ETFA AMACR CLCN2 VAMP1 VPS37A FASTKD2 HIBCH ARSA TMEM175 YME1L1 POLG PUM1 ANO10 KLC2 NDUFS7 PRICKLE2 PCDH19 MARS2 PEX2 NBEAL1 FARS2 PLEKHG5 DDHD1 ATP1A2 BSCL2 PEX10 OPTN KY DAO TBP ATPAF2 UBA1 AR RNASEH2C HNRNPH2 SIL1 PET100 GALC PDE6D SPART HSPB1 HTRA1 ATCAY TWNK NDUFAF1 FOLR1 HARS1 SCYL1 PGAP1 PRKCG PSEN1 NEU1 CTSD OCRL SUCLG1 SDHD SDHA HPDL GPI PYCR2 SLC16A2 COG4 VARS1 ERCC5 PPP2R2B FLRT1 ZFYVE27 SPTBN2 RTN4IP1 TSEN54 ABHD12 ABCD1 PRRT2 ERLIN1 FKRP COL4A1 USP8 HNRNPA1 PSAT1 NADK2 COX15 VLDLR SLC46A1 EPRS1 NDUFS4 EIF2B2 MT-ATP6 GAN SLC13A5 SDHB TUBB2A SUCLA2 NEFH EIF2B3 ATP8A2 ERCC2 CYP2U1 WDR73 TUBB4A CWF19L1 ELOVL4 NDUFV2 LRSAM1 COA5 RPGRIP1L ACO2 SLC9A6 CTSA MRPS16 KCNC3 AP4S1 UROC1 SLC52A2 SCN1A HSPB8 KCNC1 PEX3 DKC1 NHLRC1 SAMHD1 LIG4 PLA2G6 LARGE1 TFG INPP5E D2HGDH RNASEH1 ATM RNF168 PDYN GRM1 NDUFAF3 CTSF SIGMAR1 GLA HCN1 BCKDHA SCN2A GLE1 RTN2 ASL CACNA1A PLEKHG2 PRKRA ZIC4 SLC25A15 TBCE FIG4 COX14 PDSS1 IFIH1 TUFM MTFMT SLC52A3 FOXRED1 TCTN3 POLR3B WASHC5 COX6B1 MPDU1 CEP120 UBE3A SH3TC2 HLCS GNAL AHI1 DDHD2 PGK1 SLC19A2 COL18A1 ARL13B GFM1 CYP7B1 GJA1 CC2D2A ASAH1 PRDM8 SFPQ PPT1 PRX DNAJC5 GPX4 NT5C2 TAF1 CLN8 STUB1 B9D1 PHYH FUS VCP CPLANE1 KCNA1 CAPNS2 SLC19A3 EPM2A SLC33A1 C9orf72 AIMP1 HMGCL TARDBP PC SYT14 COQ6 TBK1 SQSTM1 TYROBP SPTAN1 KCNT1 PRICKLE1 WDR62 ZSWIM5 OTC PTS IGHMBP2 SMN2 OTUD4 COQ4 TSFM SEPSECS ALDH3A2 TYMP PMP22 ERLIN2 BCKDHB SLC25A1 ATP7B CSTB NDUFS8 PEX11B UNC13D RNASEH2B XPA COQ9 MAPK10 NIPA1 ERCC8 PANK2 MPV17 POMGNT1 SLC17A5 ADGRG1 ASS1 NPC1 ATXN8 RUBCN NKX6-2 RAB3GAP1 VEGFA PQBP1 KIF1B COA8 ACOX1 POLG2 MBD5 BICD2 PIEZO2 POMT2 REEP1 AP1S2 TMEM107 IBA57 ZFR L1CAM NUBPL SLC1A3 ASPNAT EIF2B4 COX10 UQCRB THAP1 HNRNPA2B1 RARS1 PGM3 HSPB3 TPK1 CACNB4 CHMP1A SLC1A4 GCLC ELOVL5
